Gene lists read by software from the paper's tables and supplementary files (Rummagene). Names were converted to human gene symbols, whatever the organism studied; row order is not kept.

Genes (8): B2M, CD36, EIF4E, EIF4EBP1, FGFBP1, GAPDH, KLF15, TRIM63
Column: v1.xml-Table_1-Gene

Paper: PMC8750438
